Source: Rummagene, which extracts columns of genes from supplementary tables. Genes are given as human symbols even where the study used another organism, and not in the table's order.

Genes (9): TCIM ANK2 MAGI2 PLCB4 SNX6 CACNB4 EPB41L3 COL1A2 ACTR3B
Column: v1.xml-Table_2-Gene

Genes (13): CAST CLRN3 SH3BGRL2 TRPM3 LMNB1 PRL CTC1 ODF4 ITPR2 ODAPH CFAP95 TCIM FOXK2
Column: v1.xml-Table_3-Gene

Paper: PMC3606821
